Paper: PMC7467325
Gene lists read by software from the paper's tables and supplementary files (Rummagene). Names were converted to human gene symbols, whatever the organism studied; row order is not kept.

Column: ppat.1008802.s004.xlsx-Fig_S1B-Unnamed_2
Caption: Excel file containing, in separate sheets, the underlying numerical data for figure panels 1A, 1B, 2A, 2B, 3B, 4A, 4D, 5B, 6, 7B, S1B, S1C and S3.(XLSX)  Click here for additional data file
Genes (16): HDAC1, HDAC10, HDAC11, HDAC2, HDAC3, HDAC4, HDAC5, HDAC6, HDAC8, SIRT1, SIRT2, SIRT3, SIRT4, SIRT5, SIRT6, SIRT7
